Paper: PMC9176033
Source: Rummagene, which extracts columns of genes from supplementary tables. Genes are given as human symbols even where the study used another organism, and not in the table's order.

Column: JHA2-3-301.nxml--Oncogenic_Mutations
Caption: [5]. Many of these mutations are driver mutations and have independent prognostic significance (Figure **1**)  Prognostic information for driver mutations in myelodysplastic syndromeMutations associated with favorable prognosisSF3B1Mutations associated with adverse prognosisTP53EZH2DNMT3AASXL1RUNX1SRSF2CBLMutations associated with neutral/unknown prognosis *IDH1IDH2TET2BCORETV6GATA2U2AF1ZRSR2RASSTAG2
Genes (17): BCOR, ASXL1, ETV6, TP53, TET2, IDH2, GATA2, SF3B1, STAG2, SRSF2, IDH1, EZH2, U2AF1, RUNX1, CBL, ZRSR2, DNMT3A
